Gene lists read by software from the paper's tables and supplementary files (Rummagene). Names were converted to human gene symbols, whatever the organism studied; row order is not kept.

Genes (8): HSD3B1, HSD11B1, EMD, CYP21A2, LRP10, HSD17B12, HPCAL1, EIF3K
Column: 41598_2022_Article_6014.nxml--Unnamed_0
Caption: Details of the RNA extraction and cDNA synthesis were described previously5**1**  Primer characteristics of target and reference genes used in adipose tissue and liver and the real-time polymerase chain reaction conditionsTarget Genes1HSD17B12ForwardReverseCYP21StARHSD3B1HSD11B1Reference Genes2LRP10POL2HPCAL1EIF3KEMD

Paper: PMC8831572
